Paper: PMC11564007
Gene lists read by software from the paper's tables and supplementary files (Rummagene). Names were converted to human gene symbols, whatever the organism studied; row order is not kept.

Column: mmc2.xlsx-Fig2F-Unnamed_0
Genes (12): ACTA1, AKT1, CD44, COL1A1, FN1, MAPK8, MMP2, MMP9, NAMPT, PLXNA2, SIPA1L2, SMG1
